Source: Rummagene, which extracts columns of genes from supplementary tables. Genes are given as human symbols even where the study used another organism, and not in the table's order.

Genes (6): RUNX1 ELK4 ELK1 GABPA ESRRA NRF1
Column: 6605111a.nxml--Unnamed_1
Caption: factors extracted earlier with the analysis of gene promoters. These best-scoring sites, depicted in **Table 2**  Potential target-binding sites for regulators in the DAP3 gene promoterELK1ELK4ERR-αGABPAHox11-CTF1NRF1RUNX1TAL1-TCF3PPARG-RXRA

Genes (5): NRF1 RUNX1 ELK1 GABPA ELK4
Column: 6605111a.nxml--Unnamed_0

Genes (309): DEK PRP4K SMARCA5 SSR2 PNN POLR2B RCN1 TFAM TNPO1 RAD21 CTPS1 FUBP1 HNRNPF GART COPS2 SRPK1 CKS2 KPNA1 NUP50 FLAD1 RPP40 RAN DHX9 USP10 YWHAQ ME2 COX7B SUCLA2 PSME2 SUMO2 DHX40 EIF4A1 UQCRH YME1L1 SRRM1 SNRPA1 XRCC5 CUL4A EIF3M MRPL3 BUB3 ADAR CCT5 ENSA MTIF2 SND1 UTP18 UBE3A UBA2 PSMB7 ATXN1 MFN2 YARS1 MTHFD2 SNRPD1 PSMA4 PTMA PGK1 ADIPOR1 SERBP1 CPOX H2AZ2 PPP1CC SET SSR1 LSM3 AATF BCL2A1 UBL4A FBL XPO1 PSMA3 EXOSC8 ABCE1 AHSA1 SRP72 IMPDH2 PSMC4 PCMT1 SFMBT2 SLC35B1 PSMB4 CKS1B CCT8 ANAPC7 NME1 PANK2 PHB2 HSPA4 CBFB HNRNPA3 PSMA1 PTDSS1 HBS1L ATP13A3 ATP5F1C SNU13 NPM1 PAICS PPM1G NRSN1 DKC1 HNRNPAB UBAP2L SUMO1 PRMT5 PSMB1 USO1 SSBP1 SLBP ZC3H15 SCAMP3 SRSF10 TCEA1 HSPD1 NOLC1 NAE1 COPS3 NCBP2 ATG12 SLC25A6 PSMD14 ATIC SNRPD3 ILF3 EIF2S3 RNPS1 LRPPRC MACROH2A1 IMMT PPP2R5C SYNCRIP C1QBP PPP6C YBX1 SMARCE1 GSPT1 WTAP BTF3 TRAP1 SRSF2 RABGGTB PSMC1 RPL4 SRP68 DPM1 HSPA9 PRKDC NUP153 PRDX3 HNRNPR RARS1 SNRPA COX4I1 PSMC5 TARS1 SNRPF EEF1E1 CSNK2A1 ATP5MC3 RFC4 AK2 PES1 SRP9 MRPL9 APEX1 RRP1B DRG1 CCT3 MAPRE1 GLUD1 NOP16 SNRPE TMX1 TRMT10C PPP1CB GDI2 MCTS1 SNRPC RNF138 COPS5 TOR1A PSMA2 ATP6V0B EIF2S2 PA2G4 EIF3D BMS1 PABPC1 GTF3C3 TRA2B TCERG1 ESD POLR3C HNRNPA2B1 WDR77 COX7A2L SRSF9 NUDT5 RBM14 SRSF3 NONO ACTL6A NASP OLA1 CAPZA1 COX5A PDIA4 KARS1 AIMP1 SNRPG VBP1 PRRC2C SF3A3 DDX18 DDX21 POLR2F RBMX NSMAF UBE2K PRPF40A PSMA7 DLD DDX1 CLNS1A PSMA6 SSB MRPL16 TDG EIF3H APTX ANP32E PDCD2 CNBP NDUFV2 CCND3 NIPA2 GRPEL1 SLC25A5 NAP1L1 DIMT1 NUCLEOLIN CCT2 MRPS31 TIAL1 CAPRIN1 CPSF6 EIF3I EIF3K OAT PSMD13 EIF2B1 UBE2V2 IPO9 UBE2N TXNL1 SOD1 SMAD2 CAD RBBP4 COG2 CCT4 VPS26A CCNH EPRS1 AHCY PPP2R5E ETFA API5 CBX3 HNRNPU EIF3B NDUFB5 GTF3A ST13 SDHC TXNDC9 PAK2 CCT7 METAP2 HNRNPC VPS72 MRPS18B SNRPB PSMA5 RPL24 GHITM XPOT ATP5PF SNRPD2 EIF3A FXR1 MTREX TBCA DNAJC2 PSMC6 MRPS17 SF3B1 G3BP1 COX7C CCT6A GNPAT EIF3J UQCRC2 POLD2 PSMD4 BCLAF1 NDUFS2 PWP1
Column: 6605111x1.doc-0-Symbol
Caption: Click here for additional data file

Paper: PMC2713694
